Paper: PMC11167295
Source: Rummagene, which extracts columns of genes from supplementary tables. Genes are given as human symbols even where the study used another organism, and not in the table's order.

Column: main.nxml-Table_2-Gene
Genes (7): CD68, IL6, TLR4, TRPM1, TRPM2, TRPM4, TRPM7
